Paper: PMC8611518
Source: Rummagene, which extracts columns of genes from supplementary tables. Genes are given as human symbols even where the study used another organism, and not in the table's order.

Column: v1.xml-Table_1-Mutated_Gene
Genes (7): PIK3CA, FGFR2, ARID1A, RUNX1, CTCF, ESR1, ERBB2
